Source: Rummagene, which extracts columns of genes from supplementary tables. Genes are given as human symbols even where the study used another organism, and not in the table's order.

Genes (477): ABCB1 ABCF1 ABL1 ADA ADORA2A AGK AKT3 ALAS1 ALCAM AMMECR1L ANP32B ANXA1 APP ATF1 ATF2 ATG10 ATG12 ATG16L1 ATG5 ATG7 ATM BATF BAX BCL10 BCL2 BCL2L1 BCL6 BIRC5 BLK BMI1 BST1 BST2 BTK BTLA C1QBP C1R C3AR1 CAMP CARD11 CASP1 CASP3 CASP8 CC2D1B CCL3 CCL3L1 CCL4 CCL5 CCND3 CCR1 CCR2 CCR3 CCR4 CCR5 CCR6 CCR7 CCRL2 CD160 CD164 CD180 CD2 CD24 CD244 CD247 CD27 CD274 CD28 CD37 CD38 CD3D CD3E CD3G CD4 CD40 CD40LG CD44 CD46 CD47 CD48 CD5 CD53 CD55 CD58 CD59 CD6 CD63 CD68 CD7 CD74 CD79A CD79B CD81 CD83 CD84 CD8A CD8B CD9 CD96 CD99 CDK1 CEACAM6 CEACAM8 CEBPB CFD CFP CHUK CKLF CLEC4A CMKLR1 CNOT10 CNOT4 COG7 CR1 CR2 CREB1 CREBBP CSF1 CSF2RB CTAG1B CTLA4 CTSG CTSH CTSS CTSW CX3CR1 CXCL16 CXCR1 CXCR2 CXCR3 CXCR4 CXCR6 CYBB CYFIP2 CYLD DDX43 DDX50 DHX16 DMBT1 DNAJC14 DOCK9 DPP4 DUSP6 ECSIT EDC3 EIF2B4 ELK1 ENG EOMES EP300 ERCC3 ETS1 EWSR1 F2RL1 FADD FAS FCER1A FCER1G FCF1 FCGR2A FCGR2B FCGR3A FEZ1 FLT3LG FOS FOXJ1 FUT7 FYN G6PD GATA3 GNLY GPATCH3 GPI GTF3C1 GUSB GZMA GZMB GZMH GZMK GZMM HAVCR2 HCK HDAC3 HLA-A HLA-B HLA-C HLA-DMA HLA-DMB HLA-DOB HLA-DPA1 HLA-DPB1 HLA-DQA1 HLA-DQB1 HLA-DRA HLA-DRB3 HLA-DRB4 HLA-E HLA-G HMGB1 HPRT1 HRAS ICAM1 ICAM2 ICAM3 ICOS ICOSLG IDO1 IFI16 IFI35 IFIH1 IFIT1 IFIT2 IFITM1 IFITM2 IFNAR1 IFNAR2 IFNG IFNGR1 IFNL1 IGF1R IGF2R IKBKB IKBKE IKBKG IL10RA IL11RA IL12A IL12RB1 IL15 IL15RA IL16 IL17RA IL18 IL18R1 IL18RAP IL1RAP IL21R IL23A IL2RA IL2RB IL2RG IL3RA IL4 IL4R IL5RA IL6R IL6ST IL7R ILF3 INPP5D IRAK1 IRAK2 IRAK4 IRF1 IRF2 IRF3 IRF4 IRF5 IRF7 IRF8 ISG15 ISG20 ITCH ITGA1 ITGA4 ITGA5 ITGA6 ITGAE ITGAL ITGAM ITGAX ITGB1 ITGB2 ITK JAK1 JAK2 JAK3 JAM3 JAML KIR3DL2 KLRB1 KLRC1 KLRC2 KLRD1 KLRF1 KLRG1 KLRK1 LAG3 LAIR2 LAMP1 LAMP2 LAMP3 LCK LCN2 LCP1 LGALS3 LILRA1 LILRA5 LILRB1 LILRB2 LRP1 LRRN3 LTA LTB LTF LY86 LY9 LY96 LYN MAF MAP2K1 MAP2K2 MAP2K4 MAP3K1 MAP3K5 MAP3K7 MAP4K2 MAPK1 MAPK14 MAPK3 MAPK8 MAPKAPK2 MAVS MEF2C MFGE8 MICA MICB MIF MR1 MRPS5 MS4A1 MS4A2 MTMR14 MX1 MYD88 NCF4 NCR1 NEFL NFATC1 NFATC2 NFATC3 NFKB1 NFKB2 NFKBIA NLRC5 NLRP3 NOD1 NOD2 NOL7 NOTCH1 NT5E NUBP1 NUP107 OAS3 OSM PDCD1 PDGFRB PECAM1 PIK3CD PIK3CG PIN1 PLA2G6 PLAUR PNMA1 POLR1G POLR2A POU2F2 PPIA PRF1 PRKCD PRPF38A PSEN1 PSEN2 PSMB10 PSMB7 PSMB8 PSMB9 PSMD7 PTGDR2 PTPRC PVR PYCARD REL RELA RELB REPS1 RIGI RIPK2 RORA RORC RPS6 RUNX1 RUNX3 S100A12 S100A8 S100B SAP130 SBNO2 SDHA SELL SELPLG SF3A3 SH2D1A SH2D1B SIGIRR SLAMF1 SLAMF6 SLAMF7 SLC11A1 SMAD2 SMAD3 SOCS1 SPN ST6GAL1 STAT1 STAT2 STAT3 STAT4 STAT5B STAT6 SYK TAB1 TANK TAP1 TAP2 TAPBP TARP TBK1 TBX21 TCF7 TFE3 TFEB TFRC TGFB1 TICAM1 TICAM2 TIGIT TIRAP TLK2 TLR1 TLR3 TLR4 TLR6 TMUB2 TNF TNFAIP3 TNFRSF10B TNFRSF13C TNFRSF14 TNFRSF17 TNFRSF18 TNFRSF1A TNFRSF1B TNFSF10 TNFSF12 TNFSF13 TNFSF13B TNFSF14 TNFSF4 TNFSF8 TOLLIP TP53 TRAF2 TRAF3 TRAF6 TRIM39 TUBB TXK TXNIP TYK2 UBC USP39 XCL2 YTHDF2 ZAP70 ZC3H14 ZKSCAN5 ZNF143 ZNF346
Column: DataSheet_1.xlsx-Data_sheet_1-Data_sheet_1_Published_version_of_the_Nanostring_Data
Caption: Click here for additional data file

Paper: PMC8353370
